Paper: PMC12081257
Gene lists read by software from the paper's tables and supplementary files (Rummagene). Names were converted to human gene symbols, whatever the organism studied; row order is not kept.

Column: Table_1.docx-0-Gene
Genes (13): GPX3 PARK7 GCLC SOD3 FOXO3 VDR NQO1 TXNRD1 SOD1 SOD2 HMOX1 GCLM GPX2
